Paper: PMC6423895
Source: Rummagene, which extracts columns of genes from supplementary tables. Genes are given as human symbols even where the study used another organism, and not in the table's order.

Column: Table_7.XLSX-Sheet1-Gene
Caption: that 82 SNPs were contained in brain-aceDHSs that influenced gene expression in brain tissues (**Table S7**)  SNPs within brain-aceDHSs, according to eQTL data from UCSC  Click here for additional data file
Genes (46): INPP5K, RFLNB, PNKP, CLEC18C, CBFA2T2, HSPA12B, SMARCB1, COA8, PGPEP1L, SPPL3, SPAG7, SLN, EXOSC6, MPI, WWP2, CLEC18A, SRP68, ADISSP, NFRKB, SMOX, ATP5PB, CCDC92, ENO3, E2F1, MXRA7, TDRD9, PLD2, PISD, RPS11, CEP85, PDPR, EFCAB11, BPTF, XRCC3, SIGLEC16, BICDL1, ASCC2, PPCDC, ATF5, RAB36, TRIM47, VPS53, VPREB3, GAS2L1, ITPA, MTMR3

Column: Table_5.XLSX-Potential_HS-TF_from_Ensembl-TF_Symbol
Caption: (Table S4). Moreover, many of these human-specific TFs are also associated with brain diseases (**Table S5**)  Potential human-specific transcription factor binding sites in brain-aceDHSs  Click here for additional data file
Genes (5): USF1, E2F1, JUND, CTCF, REST

Column: Table_5.XLSX-Potential_HS-TF_from_prediction-Target_Gene
Genes (19): ING1, COL4A1, PLA2G1B, EMID1, NCOR2, SERPINB5, DISC1, INPP5K, MFSD11, HTRA1, FMOD, RAB35, MBP, RFLNA, BPTF, ATP2B4, PRKAR1A, ADAMTS15, OPTC

Column: Table_5.XLSX-Potential_HS-TF_function-Transcription_Factor
Genes (37): RELA, CREB3L2, E2F6, SOX3, RREB1, MEF2B, IRF8, EWSR1, ZEB1, NPAS2, MEF2D, SOX6, FOXQ1, SP1, MAFF, JUND, CTCF, REST, ASCL2, HINFP, MAX, TCF4, SOX17, HEY1, MNX1, SP4, KLF5, ZBTB33, FOXH1, KLF13, TFAP2C, USF2, ZIC3, TFAP2B, HSF2, RARB, SPDEF

Column: Table_4.XLSX-hic-acedhs-target_gene
Caption: cases their regulatory profiles indicated that they influenced expression of more than one gene (**Table S4**)  Ace-brain DHS target genes  Click here for additional data file
Genes (341): CYP1A1, RAB35, CARS2, TEN1, ARHGEF7, RPP25, CHRNE, IZUMO2, SLC30A2, DENND10, ACOD1, ITSN1, ST3GAL2, SHANK1, DGLUCY, UBC, DIP2A, THOC5, C1orf198, OXT, VPREB1, PRDM10, CABP1, SERPINB8, RAB20, PISD, NPAT, ADORA3, BPIFB3, MRPS26, ATP2B4, E2F1, TLCD2, STOML1, BPIFB2, BCL2, ENO3, SYT2, ZACN, NAXD, PPFIA4, CHMP4B, RPL13A, CDK5RAP1, NSMCE4A, TMEM132B, NEIL1, SERPINB5, C1orf162, BPIFB4, TM4SF5, RFLNA, CUZD1, PANK2, FTCD, ING1, CNKSR1, MRPS6, RTCB, NOP56, TIAL1, SYTL1, PAXBP1, LRRC28, LPIN3, CAMKK2, SCIMP, DNMT3B, RFLNB, XRCC3, POGLUT3, C21orf58, DNAH10, SON, HNF1A, SENP8, UBXN11, CCDC157, SIGLEC1, EWSR1, PRMT1, RNF10, P2RX7, DHX37, ALOX15, PRMT2IP, ZC3H11A, IRS2, VPS4B, COL4A1, PTPRA, SNRNP35, DENND2D, IFNAR2, HEXA, GATC, SLC19A1, SIN3A, EIF3A, C20orf144, EMID1, LMAN1L, TMEM45B, XBP1, COG4, SF3A1, NEFH, PRKAB1, SEC14L2, ITCH, AACS, NCOR2, ZNRF3, MYCBP2, CHI3L1, BPIFA1, COL4A2, CPLX3, ACAT1, CCDC117, EIF4ENIF1, ASCC2, C10orf120, SLAIN1, AKT1S1, VPREB3, QRICH2, SNTA1, NFRKB, SCARB1, TRIM65, DRAM2, ARID1A, PRELP, SFSWAP, DRICH1, FBXO7, MYBBP1A, HYDIN, SCAMP2, NIPSNAP1, IFNGR2, TDRD9, OLIG1, JMJD6, PRDX3, PRMT2, FUZ, ATM, SERPINB3, CLK3, PLEKHA1, RSPH14, REN, AP1B1, UBL7, INPP5K, NXN, PSMD12, SMOX, SERPINB2, ST14, MAVS, VAC14, KDM5B, POP5, CEP85, AHCY, TBC1D10A, BPTF, ATRN, CDK3, BPIFC, DDRGK1, DNAAF9, BPIFB6, MBP, CABP7, HMSD, HMGN2, COL6A2, TRARG1, C22orf42, ZZEF1, YWHAH, ARID3B, CCDC92, SERPINB13, PPCDC, PATZ1, IGLL1, MMP17, CSK, CDC25B, GPN2, SOX13, RPS6KA1, SERPINB4, PXN, PLCG1, ADGRD1, ARMS2, ADAM33, DDX19B, ZHX3, WDR81, MTFR1L, SFXN4, PES1, SIGLEC11, VPS16, AP5S1, RGL4, RALY, KCNC3, CAMTA2, MCMBP, CENPB, BPIFB1, ZNF683, IFNAR1, RAN, SLC9A1, DNAJC28, RHBDD3, DDX10, CRYBG2, PIWIL1, CIT, MYOG, LIN7B, EBF4, DHDDS, YWHAE, NOL4L, OVGP1, ANAPC5, SF3B3, EIF2S2, CD52, MAN1C1, EDC3, EPCIP, EFCAB8, C17orf107, ATXN2, TTC23, COL6A1, BARX2, S100B, PXMP4, PRPSAP1, MTMR3, GPR68, C22orf31, PAFAH2, TMEM50B, HSPA12B, ATP6V0A2, PRPF8, BPIFA2, TRIAP1, DEPDC5, GART, SLC2A11, BCR, ARHGAP32, CRYZL1, LAX1, GTF2H3, HORMAD2, ZNF664, KREMEN1, ZBTB44, PCED1A, MCM3AP, OLIG2, SCEL, SERPINF2, AVP, DRG1, PRAME, RFPL1, EXPH5, PDIK1L, SFI1, SYNJ1, TOP1, ITPA, MRPL38, SERPINB10, ETNK2, RIMBP2, SEMA7A, FCSK, RASL10A, PTPN14, DONSON, EXOC7, STMN1, PCBP3, TCN2, OSM, TCTN1, ACTL10, GPATCH3, MAFB, NF2, SEC23IP, CHEK2, YBEY, SIRT4, PCNT, ANKRD10, ADORA1, P2RX4, CHD6, ATE1, RNF24, IL10RB, SLC4A11, ABR, ATP5PO, NUDC, MAPRE1, MPI, BHLHA9, DMBT1, PRCD, CYP11A1, OVCA2, NECAB3, SH3BGRL3, FAM24B, ADISSP, TACC2, SNX19, APLP2, GNAZ, ACAD10, CBFA2T2

Column: Table_4.XLSX-hic-unselected_dhs-MAN1C1
Caption: cases their regulatory profiles indicated that they influenced expression of more than one gene (**Table S4**)  Ace-brain DHS target genes  Click here for additional data file
Genes (546): CEPT1, CHD6, STX2, C12orf43, EFCAB8, TRIM65, KIF1C, SON, EGLN1, DHX37, RFPL2, UBC, CIT, NANOS1, BARX2, FAM110D, DDX20, EIF3A, LMAN1L, ZZEF1, ATM, HMSD, CEP85, CPLX3, KDM2B, C21orf58, NFRKB, ARMS2, DNMT3B, SLC2A11, YWHAH, GTF2H3, PSMB6, TCN2, KCND3, GART, CD164L2, SYN3, CIMAP3, DNAH10, SEMA7A, RSPH14, CYP11A1, INPP5J, XRCC3, CCDC92, RAP1A, PGBD5, PRAME, ALOX15, SLC25A11, ZNF683, PXMP4, LIN28A, FASTKD5, MRPS26, PML, SNX19, LSS, ZC3H11A, COL4A2, TNFRSF11A, FMOD, P2RX4, IFNAR1, NUDC, P2RX7, PRMT1, THOC5, SMYD2, ZNF664, CHMP4B, SCIMP, CNKSR1, BHLHA9, PDIK1L, DENND10, ADAMTS15, UQCR10, EXTL1, ATP5PO, ATP6V0A2, TDRD9, DRAM2, AHCY, SFXN4, RAB20, CLN5, EDNRB, MBP, MAPRE1, DRICH1, ADISSP, AKT1S1, MAN1C1, UBL7, BBS4, TEN1, CHRNE, FBXO7, C10orf120, ADORA1, ACTL10, NEFH, GATC, PRR14L, SNRPE, PTPN14, ZBTB44, OLIG2, CABP1, RFPL1, PTPRA, CATSPER4, C1orf198, CYP1A1, INPP5K, MMP11, MAVS, RGL4, ZMYND15, VPS16, BPIFA3, HNF1A, EIF4ENIF1, COG2, SLC9A1, UNC119B, ELMOD1, SERPINB2, AP1B1, ITCH, IL34, PRMT2, ARIH1, KCTD12, ENO3, DEPDC5, CRYZL1, BRI3BP, OPTC, SFSWAP, FBXL3, CRK, UBOX5, ADAMTS8, SIGLEC11, BTBD16, NOB1, GNAZ, SYTL1, ZNF516, NEIL1, SERPINB7, REN, TRIAP1, NR0B2, APLP2, BTG2, CDK5RAP1, S100B, NCOR2, PRPSAP1, ACOD1, KLHL12, SERPINB8, KCNC3, RPP25, C22orf31, IGLL5, CCDC157, WDR81, DGLUCY, NF2, ZNF232, MRPL38, FSAF1, CABP7, CLK3, CAMTA2, SERPINB12, NFAT5, RFLNA, SCEL, ARRB2, SIGLEC1, ZACN, ATRN, RILPL1, HMGN2, NPAT, ANAPC5, TCTN1, C17orf107, MTFR1L, SYNJ1, VPREB1, ASIP, COL6A2, SERPINB3, KREMEN1, TRARG1, SF3A1, BPIFA1, ALKBH8, KCNK2, TMEM183A, DOC2B, FCN3, CHI3L1, RASL10A, TIAL1, CCDC117, PIWIL1, OVGP1, PATZ1, SPATC1L, PSMD12, LIN7B, ATE1, OVCA2, MYOG, SLC35E4, COG8, SERPINB4, SEC14L2, LAX1, UBE2T, OXT, MYBBP1A, FCSK, ZHX3, MRPS6, ADORA3, EIF2S2, ZNF341, STRA6, EXOC7, BPIFC, SMOX, MCM3AP, HORMAD2, DIP2A, ZNRF3, ZNF594, SFI1, CHCHD10, CSK, BPIFB3, DHDDS, IDH3B, NOP56, NIPSNAP1, ITSN1, SLC4A11, RABIF, FGFR2, SLAIN1, E2F1, HSPA12B, WASF2, SLC5A1, CAPN9, CAMKK2, TRIM67, CENPB, GALR2, ABR, AP5S1, VPREB3, DERL3, RPL13A, MYO9A, SERPINB10, CHI3L2, CDK3, RNF185, ARHGAP32, UBALD2, AACS, COL4A1, VAC14, EBF4, PPCDC, GPATCH3, WWP2, BAG3, ACADSB, PPP1R12B, RHBDD3, POGLUT3, IGLL1, CELF6, UBXN11, RNF167, CD53, QRICH2, DDX10, KDF1, ARV1, TSNAX, HTRA1, SFN, DNAJC28, ZNF70, CYB5R1, SNTA1, WDTC1, GOLGA6B, RAN, DONSON, TCTN2, C22orf42, GPN2, OASL, SLC35F2, PRCD, BPIFA2, SERPINB13, SPRTN, PAFAH2, WDR77, DDX55, BPIFB4, PARP6, GAS2L1, GAL3ST1, ZMAT5, C1orf162, ADAM33, PCNT, IFNAR2, SEC14L3, IKZF5, TERF2, PIGV, ING1, EMID1, OLIG1, IFNGR2, SNRNP35, MYBPH, IRS2, RPH3AL, COG4, TM4SF5, KIF26A, MAFB, SRSF9, IL10RB, SIN3A, SOX13, RTCB, NXN, ACAT1, TMEM132B, RALY, LYSMD4, C11orf65, LRRC28, HYDIN, PAXBP1, BPTF, ZNF280B, TTC13, IMP3, FAM89A, SERPINB11, ATXN2, DNAAF9, PLD2, EWSR1, CD52, SH3BGRL3, LPIN3, PANK2, CHIT1, COL18A1, CHIA, RAB36, JMJD6, VPS4B, EIF2B1, MLEC, SERPINF2, CPXM1, NECAB3, AGT, ADGRD1, MMP17, TMEM45B, TRNP1, DMBT1, NSMCE4A, ST14, POP5, KCNA2, TLCD2, GALR1, GPR68, NQO1, COX6A1, PRDM10, GRK5, CAMKK1, CABIN1, RFLNB, SCAMP2, XBP1, SYT2, MTMR3, ARID3B, MCMBP, EXPH5, OSM, PROX1, GRB2, FAM24B, COL6A1, CENPF, FUZ, BPIFB2, STMN1, LRIF1, KCNE1, CXCL16, ZNF593, BCL2, RIMBP2, SMTN, PFN1, MYCBP2, NAXD, ST3GAL2, CLEC18A, CARS2, BPIFB6, SERPINB5, SMTNL2, BPIFB1, SENP8, ATP5PB, GSTT2, CBFA2T2, PPFIA4, C20orf144, PLPP4, EPCIP, FZD10, KMT5A, STOML1, ZDHHC18, ANKRD10, PLCG1, PSTK, EFCAB11, ASCC2, TMEM50B, SUN5, HCN4, SLC30A2, IZUMO2, ARID1A, RNF10, SNUPN, ATP2B4, PRDX3, TTC23, GSTT1, HEXA, TOP1, PRMT2IP, SPEF1, TRIM63, GSTT2B, DRG1, DISC1, SHANK1, RGS10, GPR3, NOL4L, ADIPOR1, PISD, TENT5B, GNPAT, COMMD4, INPP5F, TMEM222, SEC23IP, MIF, PCBP3, YWHAE, DHX33, SCARB1, INKA2, EDC3, MPI, COX5A, CDC25B, MRM3, C20orf203, TBC1D10A, SIRT4, ARHGEF7, ACAD10, TACC2, PRELP, PRPF8, YBEY, SLN, CUZD1, SLC52A1, RNF24, DENND2D, RNF157, EMILIN3, SELENON, SLC19A1, RPS6KA1, RNF215, PAQR7, PES1, CHEK2, CRYBG2, MAP3K6, PCED1A, PRKAB1, BCR, COA8, PLEKHA1, AVP, KDM5B, DDX19B, BUB3, FGR, PXN, EXOC8, RAB35, ACADS, SF3B3, TMED6, GFRA4, DDRGK1, ITPA, FTCD, ETNK2

Column: fgene-10-00152.nxml--Unnamed_4
Caption: disorders, brain-aceDHSs were involved in many human diseases, including Tourette syndrome and obsessive-compulsive disorder (**Table 1**)  GWAS and eQTL SNPs in brain-aceDHSsEffected gene/ZNF664MCM3APPPCDCVPS53C20orf27ASCC2
Genes (12): HNF1A, ZNF664, CLN5, SERPINB5, PPCDC, MCM3AP, TM4SF5, ASCC2, NAA25, BCL2, VPS53, ADISSP

Column: fgene-10-00152.nxml--Unnamed_5
Genes (9): RFLNA, HNF1A, KCND3, TM4SF5, MCM3AP, BCL2, ADGRD1, ZNF664, ALDH2

Column: fgene-10-00152.nxml--Unnamed_7
Genes (6): MCM3AP, VPS53, ZNF664, ADISSP, ASCC2, PPCDC

Column: Table_2.XLS-brain_related_genes-Gene_Symbol
Caption: 243 genes were selected as brain-related genes, using the GO term “brain development” (GO:0007420) (**Table S2**)  List of identified brain-related genes  Click here for additional data file
Genes (242): DPYSL2, SEZ6, FGFR1, PITPNM1, PHLDA1, SEMA3A, CALM1, NR4A2, CASP3, BAK1, MKKS, PRKDC, GLUD1, TCF7L2, GNAQ, GNG12, RAD1, HERC1, NR2F2, BCR, TPM3, LDB1, CASP2, ID2, STK36, ATM, HSPA5, CDK5RAP3, NOTCH1, CHD8, RHOA, BMPR1A, CDC42, TACC1, AGER, BMPR2, TSKU, ACTB, PHF8, BBS2, SETD2, HNMT, RRM1, NIPBL, CLP1, APOD, NRP1, SOCS7, SEC16A, SUDS3, ARF4, CDK5RAP2, STXBP3, G6PD, CST3, SEMA5A, CREB1, HIF1A, ATP7A, MAFB, IFT172, DOCK7, NRP2, NF1, ANP32B, PAFAH1B3, ETS1, CKB, ATG7, ATP5PF, ZNF430, COL3A1, MECP2, PLXNA2, XRCC1, DLG5, NOTCH3, NF2, COX6B1, WNT3A, TSC1, HTRA2, TACC2, ACAT1, IGF1R, IRS2, NDUFS4, ATP6V0D1, SMAD1, APLP2, ADGRG1, AARS1, UCHL5, BAG3, ATP5PB, USP9X, NCOR2, DDIT4, NT5E, CCDC14, CAST, PSEN1, ANXA3, TP53, AFDN, CSK, SLC23A1, DYNLL1, PAFAH1B1, CDK5RAP1, CDH1, YWHAE, BYSL, ENO3, COX17, CLN5, SLC4A7, DLC1, MAPKAP1, PAK1, PHGDH, PEX5, EPOR, STMN1, BTG2, CENPF, SRF, ROGDI, ATIC, FYN, YWHAH, GNPAT, HPRT1, LAMB1, YWHAQ, MAP1S, SECISBP2, SSBP3, SERPINE2, TGFBR2, ID1, PPT1, LDHA, NDEL1, HMGCS1, H3-3A, CD9, ZNF148, SPHK1, EXT1, BPTF, UCHL1, RAN, ATXN2, NCOA6, EGFR, MTPN, MBP, ARID1A, FRS2, CSF1R, SELENOP, SPHK2, UBE3A, NCOA1, HES1, ATF5, ARRB2, COL4A1, RBPJ, NCOR1, CXCL12, ABR, CTNNB1, OXCT1, OGDH, SDF4, TOP2B, UQCRQ, AXIN1, BBS4, FPGS, AXL, ITGB1, PCNT, PTPN11, TWSG1, NUMB, BASP1, TACC3, ABCB6, HSPG2, DBI, ARCN1, BCL2, RAB3GAP1, MDK, RERE, GLI3, MACO1, BCL2L11, CNP, CEP290, MBD3, OTX2, HOOK3, SMARCC2, CUL5, RYK, PAFAH1B2, MYH10, AQP1, CHD7, PCM1, ATRN, KIF3A, DICER1, TTN, SEC24B, SIRT2, PSEN2, GART, GNB4, CDK6, PFKFB3, H2AX, NDUFS3, FZD4, ATRX, EZH1, PTEN, NDST1, BMERB1, NDRG2, PYGO2, NDE1, MEN1, RTN4, SHARPIN, SRC, NAPA, E2F1
